Paper: PMC7393997
Gene lists read by software from the paper's tables and supplementary files (Rummagene). Names were converted to human gene symbols, whatever the organism studied; row order is not kept.

Column: v1.xml-Table_2-Tumour_type
Genes (13): AKT1, APC, ATM, CDKN2A, EGFR, FBXW7, JAK3, KIT, KRAS, MET, PDGFRA, PTEN, SMAD4
